Paper: PMC13653902
Source: Rummagene, which extracts columns of genes from supplementary tables. Genes are given as human symbols even where the study used another organism, and not in the table's order.

Column: 12035_2026_6258_MOESM1_ESM.xlsx-Table_S3-Unnamed_1
Genes (40): STAT3 PEX12 AKT1 PTPN11 TP53 PEX7 TMEM216 MMUT TPI1 CLN8 NDUFS8 COQ9 MMACHC SRC APOA1 MKS1 CTNNB1 IARS2 YARS1 PEX26 LMBRD1 PIK3R2 IL6 GPI APOE MFSD8 TNF APOC3 POMGNT1 COQ2 HSP90AA1 CLN6 POMT1 RARS2 COQ6 POMT2 PIK3CA TCTN2 MT-ND1 NDUFS3

Column: 12035_2026_6258_MOESM1_ESM.xlsx-Table_S4-shared_name
Genes (235): TAB2 SYK PIK3CB PEX26 COQ2 MKS1 ERCC4 TSC1 GAPDH ALDOB TMEM231 CCL2 PTPN11 KRAS PEX13 TLR4 ALDOA JAK2 IL1A ZAP70 NDUFB8 NDUFS1 MAPK14 RASA1 NDUFV2 TPI1 COQ4 TNF MARS1 PLCG2 PEX6 IL13 SDHB LPA LPL FKTN POMGNT1 FKRP APOA2 B9D1 NDUFA10 TCTN1 MT-ND2 LARS2 SOCS1 CCR2 GRIN2B LIG4 DAG1 ENO3 AARS1 POMT2 MARS2 CDKN1A PEX3 HRAS PTEN RARS2 IL17A LCAT NDUFAF2 APOA1 IRS1 PEX12 CXCL8 COQ8B CLN5 EGFR NDUFS6 COQ9 NDUFA12 FOXO3 PDGFRA JUN NDUFA1 MT-ND4L PDGFRB APOC2 ICAM1 PGAM2 KLC2 CCL4 FANCC YARS1 KDR PEX19 RIPK1 HSPA8 LIPC ERBB2 APOC1 TP53 TMEM216 MT-ND3 SOS1 RAD51C APOA5 CCL3 SDHA AHI1 YARS2 PIK3CD GRIN2A BCL2 PEX1 CREBBP CETP ITGB2 NDUFS3 TCTN3 MAPK1 KIF5B CDKN1B CLN3 TLR2 CSF3 PON1 APOC3 MMAB FOS NDUFS2 ITGB1 CXCR3 ERCC8 PEX2 NR3C1 PTPRC FADD SIRT1 MT-ND4 MAP2K2 COX5A FANCI AR CDC42 PEX5 IL1B MMADHC CEP290 STAT2 COQ6 MT-ND1 GPI NDUFS4 KARS1 STUB1 CCR1 SMAD2 CASP8 CLU CCND1 MMACHC ESR2 CLN6 APOB IL10 MMUT JAK3 BLM SMAD4 CHEK2 PPARG PIK3CA NDUFS7 ERBB4 MT-CYB RARS1 NDUFS8 MT-ND6 IARS2 PGK1 LDHA COQ8A MT-ND5 LMBRD1 PEX14 PEX7 NEFL POMGNT2 MT-CO3 ENO1 BRAF IFNG TCTN2 MT-CO1 KLC1 CYLD CC2D2A KIF5C NRAS NDUFV1 SRC PDSS2 MSH2 PEX16 IGF1R KIF5A NEFH POMT1 MLH1 IL4 PRKDC TMEM67 MAP2K1 MT-CO2 EARS2 CCR5 CD40 PEX10 APOL1 GAPDHS STAT5B CLN8 G6PD TSC2 TKT MSH6 ERCC1 MFSD8 MMAA IL6 CYCS NDUFA9 BRIP1 FYN UQCRC1 APOE IL5 IKBKB PPT1 CSF2 GAB2 PIK3R2 IL2 ENO2

Column: 12035_2026_6258_MOESM1_ESM.xlsx-Table_S7-Aggression
Genes (125): IGF2R SETD2 LGALS1 CTNNB1 SLC67A1 BHLHE41 PHB1 APC USP7 GABBR2 NAA10 CIAO1 FMR1 KMT2C ERBB2 RNF139 ENTPD1 VTCN1 SCAF4 PKHD1 ADORA2A CHAMP1 KLF6 ZEB1 ATM RAD51 STAT3 MPO RAD54L CDKN2A XRCC3 SPN VHL MAD1L1 SLC6A3 KRAS CEP55 APOL2 PPM1D INPP5E MUC1 TP53 SOX4 FASN CLCN5 APOL4 ZEB2 ZFHX3 DCC PLAU TRERF1 CDH1 ZNF41 ALDH5A1 ARMC12 COMT CHEK2 TARDBP HPSE BARD1 CPA4 RAB25 BRIP1 DAOA CHRNA4 BRCA2 DEAF1 CYP2A6 ADAT3 MTHFR CPA3 FLCN BDNF CHMP2B VPS13A PTEN BACH1 MET AXIN1 HMMR NOS3 MXI1 DCX PRNP BAG3 AKT1 HNF1A OCRL RB1 CEBPB PIEZO2 PBRM1 PML MANBA IDH1 BIRC6 CYP3A4 ESR1 SYN2 GLDC NQO2 PIK3CA RTN4R CD274 PENK MTDH ELP2 HNF1B SRD5A2 CHI3L1 MAOA HTR2A DRD3 APP PRDM12 NME1 HSD17B10 RB1CC1 MSH4 OGG1 CDS1 RET SNN CASP8 PDGFRL

Column: 12035_2026_6258_MOESM1_ESM.xlsx-Table_S7-Agitation
Genes (52): DHCR7 COX10 FMR1 BRAT1 KCNB1 CACNA1A PRKAR1A ADA2 ABAT WAC PDE11A DEAF1 SARS1 HTR2A ELP1 AMACR TARDBP LMOD2 OTC GNAS ZBTB11 IGF1R SLC19A3 KIF11 LSS CSTA HARS1 HSD17B10 DNAJA3 FLVCR1 IBA57 ARFGEF1 QARS1 AQP4 SUOX HTT NDST1 RTTN SPAST WNK3 ABCB1 PAK3 GLS GABBR2 SPN PRNP ECE1 ADGRB3 PTRHD1 HEXA GRN AFF2

Column: 12035_2026_6258_MOESM1_ESM.xlsx-Table_S7-Anxiety
Genes (180): DENND5A SHQ1 NFIB GRM7 GPR88 DRD3 FCGR2A CCK C9orf72 PDZD8 PHOX2B ZNF142 MED12L EDEM3 SDHB TMCO1 LMAN2L DRD4 TET3 DEAF1 ZBTB20 TREX1 DLGAP3 PRMT9 NFASC FMO3 CUL3 HTR1B SETD2 NR3C1 C1QL3 HLA-DQB1 NPS UQCRC1 PSEN2 TM4SF20 PDGFRB PRKACB SPEN GLO1 CLOCK EIF2AK1 ADCY5 PARK7 AGO1 PTPN22 FGFR3 BDNF PRKAR1B WAC FLT4 KMT2E UGT1A1 CTNNB1 YWHAG RER1 CADPS2 RIMS2 PRICKLE2 SDHC CNTNAP2 CHI3L1 SCN11A PTRHD1 FGFBP3 GABBR1 KDM5B CTLA4 HLA-DQA1 SATB2 FEV CAMTA1 GTF2I ALG14 THRB CLCN3 NOS3 NTNG2 VPS13A HIVEP2 GABRA2 MAS1 GNAS SYN2 SIRT1 AIM2 MSL2 NR4A2 IFNA1 DNAJC30 UCN OPRD1 PENK ELP1 KMO FKBP5 TSC1 CD2AP SGCE GRIK2 TANC1 SATB1 PPP2R2B DRD5 NLGN1 CPLX1 ADM NRXN1 TBR1 PTPA ADGRB3 HTR1A SPTBN1 MEF2C SLC45A1 SCN2A PHIP MSTO1 ZEB2 MFSD2A PRKCZ SOX6 EPHB2 GRIA1 KLC4 RGS2 WARS2 TOR1A FCGR2B MTHFR ZNF462 NPAS2 DBI KCNN2 ACTL6B NPY RRM2B NR3C2 CYFIP2 ATP1A2 DHX9 DNAJC12 CCKBR HTT PRKCE SNCA RAD21 NSD2 SMC5 ANK2 GRIN1 PINK1 GBA1 PURA GSR GATAD2B GSK3B PDE11A WFS1 PTEN FOXP1 CRHR2 GABRD FXR1 PIDD1 PLAU GM2A GPRIN3 ALDH5A1 SLC4A10 TACR1 UBAP2L STXBP1 CLDN11 CRH KCNJ9 ASH1L SPN LARP7 FBXO11

Column: 12035_2026_6258_MOESM1_ESM.xlsx-Table_S7-Apathy
Genes (48): EIF2B4 HLA-DQB1 PDGFB C9orf72 PSEN2 APOE NNT PRDX1 TSFM MVK SQSTM1 GRN CHMP2B PRKAR1B SURF1 MRPL39 SLC25A1 STUB1 FMR1 DLD EIF2B2 TARDBP DCTN1 PRNP TBK1 WARS2 MAPT VCP DNMT1 SPAST LMNB1 NOTCH2NLC EHMT1 HEXA ITM2B MMACHC CLCN4 PSEN1 TMEM240 SPG21 ARSA HMGCL TBX1 GBA1 TWNK JPH3 TIA1 AMACR

Column: 12035_2026_6258_MOESM1_ESM.xlsx-Table_S7-Confusion
Genes (39): PITX2 MMACHC HADH CISH KCNA2 PRDX1 MCEE PPOX PPID MPZ SMN1 GLMN SLC2A1 SLIT2 TLR3 EVC2 RHO IFT172 SP110 CP AMACR NGF CHN2 TLR2 SLC11A1 FGFR3 CPS1 ATP1A2 ALS2 SLC19A3 SLC4A7 ADH1A NDUFS2 ROBO1 EVC THRB NAA15 SAP130 APOB

Column: 12035_2026_6258_MOESM1_ESM.xlsx-Table_S7-Dementia
Genes (280): HSD11B1 CCR2 SLC20A2 HGF CP ATP7B NCKAP1 PRDX1 ERCC8 ABCD1 TPP1 PDGFRB COQ2 ATXN1 TBX1 IFNG CCR5 ANXA11 PANK2 APBA3 TTF1 RELN MINAR2 LYST TBK1 APOL4 SERPINI1 HTRA2 MATR3 PDGFB CYP27A1 RFC1 BCHE BTK CCNF APOE PSEN2 SERPINA3 AP1S2 SPG21 HTR2A MEOX2 RAB39B F5 ADAM10 COMT CAPZA1 CLN6 PSEN1 GM2A PPT1 SORL1 HLA-C CBX5 STUB1 VPS13A DAOA TGFBR2 UBR4 OPTN SDHA UNC13A SNCB HEXB PPP2R2B CLN3 HEXA GRID2 GRN AARS1 H6PD PNKP PLA2G6 NKX2-1 NOVA2 ALOX5AP CXCR1 BMP4 C9orf72 ETF1 CAPN2 IL10 LAMA2 HTT APOL2 GBE1 UBQLN2 FAS GCDH TLR3 NPEPPS ASAH1 LRP1 STARD7 SCARB2 C4B COL4A1 MAP3K14 PLAU SQSTM1 CCL3 LMNB1 F2 NOTCH2NLC NEFH PRDM8 DCXR CFAP43 AUH NPC1 ADH1C CTSF ERCC1 CX3CR1 TYROBP SOD1 OTUD4 TRPM7 HNRNPA1 ATXN7 CHCHD10 GFAP VPS13C EPM2A PARK7 DCTN1 GLO1 SMCR8 ATG7 UBR1 NOTCH3 RILP C19orf12 PRKCH RTN4R PRKN PLP1 PINK1 ATN1 JPH3 PLD3 CERS1 TBP XPR1 SAMD12 NHLRC1 VSNL1 TREX1 SERPINA1 MTHFR HTRA1 FMR1 HAP1 RHAG ITM2B PRKAR1B APP PRICKLE1 CCL5 POLG IGF1 NR1H2 MMP2 CLN5 SGCE ARSA FTL CSF1R CHMP2B ATXN2 UQCRQ SGSH SNCA HLA-DQB1 CYLD TUBA4A GRIA3 ATXN3 IL6 EFHD2 ATL1 APTX CTSD ABCA7 APBB1 IFNB1 TMEM106B AARS2 SIGMAR1 ANG FMNL1 WFS1 CHI3L1 CXCR4 PRPH CCL11 VLDLR CACNA1G SNCG CTSA CXCL12 AMN ROGDI SMS CETP HNRNPA2B1 ATXN10 SPAST ATP13A2 KLK6 NEFL TREM2 SLC25A4 CD209 DRD3 ADCY5 ERCC4 MPO AAAS TARDBP ELAVL4 STH CXCL11 DNAJC5 IMP4 COL4A2 TTR CCL2 EIF2B5 VCP PRNP NPC2 WASHC5 CCL3L1 DYRK1A FBXO7 DPYSL5 SORT1 TWNK RNF216 UBB PRICKLE3 RANGAP1 ACE ZFYVE26 ATP7A CISD2 ARX MME TIMM8A FUS TRMT5 DNMT1 NEDD4 IDE PDYN MECP2 GBA2 TNF SNCAIP GBA1 RAI1 REST ACKR1 CSTB NDP NAGLU WDR45 OPA1 LRRK2 CUBN APOC1 MAPT TIA1 NEU1 CST3 SYN2 DNAJC13 NOS3 MMACHC

Column: 12035_2026_6258_MOESM1_ESM.xlsx-Table_S7-Depression
Genes (391): GGCX NRN1 ABL1 PTPA PHEX ABCA7 C9orf72 SHROOM4 ALPK3 USH2A CRHR1 HTT PCM1 B2M MYH7 OPLAH BDNF HTR1E DLG4 UBE2A RIC3 MTHFR PSEN1 IFNG PPP2R2B SNCA SLC25A4 UQCRC1 FKBP5 ELP4 COMT KIAA1217 ABCA13 MAPK1 VPS13A XPR1 CCDC8 SYNJ1 TAS2R16 POLG2 GABRA2 AARS2 TNNC1 CLN3 CAT PRDX1 MMACHC HTR3B DPYSL2 MC4R SLC18A2 PICK1 GRM4 SYT7 KCNT1 TP63 NOS1 CHRM2 TREX1 NOTCH3 NGFR GRID2 NCS1 ATXN2 ACE KIF17 EIF2B4 ENAM ZFYVE27 DRD4 APOE KMT2D HTR2A SLC20A2 PANX1 AMACR NCDN RAP1A DOCK6 EFNB2 ADAMTS18 SYT3 GCH1 SYN2 NAA60 SDHB CAMTA2 TCF4 PPP3R1 SHANK3 APOL2 PRKCA VIPR2 TBX1 COL4A1 PRKCZ NOTCH2 LRRTM2 PIP5K1C GFAP PDGFB CPOX TTC19 COL2A1 KANSL1 PNPT1 CYP2B6 BTK ATP6V0A2 MUC1 COG4 STK11 NF1 NPY FAM20C ELP1 HRAS DCTN1 GLYATL1 G3BP1 FGF14 KMT2B CLCN4 KCNJ2 SLC12A5 AMN CHI3L1 TSC2 FGFR1 SLC6A15 IL1RAPL1 ZEB2 GBA1 DRD2 HSD11B1 ATXN3 PPT1 LRRTM1 STXBP1 TBP APOL4 HDC CAMK2B TGM3 ATP1A3 OTX2 PPP1R14A HTR1B TOR1A GRM7 ATP1A2 HPCA MAPK14 SEPTIN9 BPNT1 SGCE MYL3 OPN4 THAP1 TAFAZZIN ADRB2 MMP8 F8 RAB32 PANK2 CEP85L IFNA2 KCTD17 FXR1 PDGFRB KIF21A PPP1R17 DISC1 PRKACA RRM2B GRIA2 PDZD7 TNF LHPP GFRA1 COQ7 TBL1XR1 BSCL2 MMP9 CARS1 NAPB CASP12 MYO7A USP8 EDNRA COLEC10 AIM2 FXN MYLK2 MEN1 PINK1 WFS1 OPRD1 NR3C1 TACR1 TPH2 WNT10A ACKR1 RIMS1 MECP2 PSEN2 AIP LGI1 DRD1 CACNA1A TH SHANK2 ARCN1 MCHR1 MSL2 ABCB1 CLK1 JAM2 RAP2A IARS1 CNR1 LRRK2 PRNP CSF1R MASP1 XYLT2 SNCB JPH3 PAX6 SLC4A1 COLEC11 HBA2 MAPT CACNA1C MAGEL2 S100A10 CYP3A4 DTNBP1 OFD1 SCN1A SLC6A4 POLG HLA-DQA1 PRKCG CYP2D6 CLOCK CLN6 EFHC1 COX15 BRAF COL4A2 TET3 BAG1 C19orf12 LMNB1 APAF1 GNAS HEXA CACNA1B ACAD9 EXT1 FMO3 CAV3 TSC1 PLA2G6 SLC2A1 GLYAT GAS1 GRIN1 PIK3R1 FZD8 SLC38A8 LY86 HSPA1A SPAST PHOX2B OPHN1 MYF5 CACNA1G SIRT1 MSTO1 CDKN2A ATXN10 EED PER2 CALCA TRPA1 PLEKHM2 GSK3B MBD1 ABCD1 AP2S1 TDO2 SDHA SORCS3 GRIN2A TAP1 GDAP2 CHRNG GRM1 LMTK3 GRIN2B MCCC2 WARS2 BSN CSNK1D VAMP2 COL11A1 DNMT1 RP1L1 SYP CISD2 PCDHAC2 AP3B1 CASP3 ADH1C ATXN8 TTR MTOR GJA5 TRNT1 RTEL1 CLRN1 HLA-DQB1 TWNK CASR COASY DRD3 HPS1 SLITRK1 STUB1 GRM2 ADCY1 HTR4 AAGAB SERPINA6 DAOA CBS HMBS FLT4 DNAJC12 KCND3 PAH LRRC7 FMR1 DRP2 CD247 IFT140 PDE11A HLA-DRB1 OVOL2 DUSP1 PRKAR1A ALG9 TBC1D7 KCNJ10 PER3 RTN4R EFNB3 MAOA PDE2A NLGN4X ARMC5 WNT8A CTSF ESR1 GRIA1 ADH1B XK CPLX2 PTRHD1 FGD1 LEP CLCC1 RAD21 DNAJC5 ENPP1 HTR2C BCR PRSS56 PLCD1 EBP TPH1 AARS1 CHCHD2 OPRM1 PRICKLE2 SLC7A6OS GRM5 TRRAP GLA

Column: 12035_2026_6258_MOESM1_ESM.xlsx-Table_S7-Disinhibition
Genes (29): SQSTM1 TARDBP NR2E1 VPS13A CHMP2B SPAST RPS6KA3 FMR1 PTPN5 CLCN4 TAF1 PSEN1 FTL GLRA1 TBC1D8B TYROBP TBK1 SLITRK1 TIA1 TREM2 ABCA7 HDC FOXO1 MAPT LRP1 GABRA1 GRN STUB1 INSR

Column: 12035_2026_6258_MOESM1_ESM.xlsx-Table_S7-Eating_difficulties
Genes (9): POMC FTO ASIP BDNF MC4R ANKK1 GHRL LEP LEPR

Column: 12035_2026_6258_MOESM1_ESM.xlsx-Table_S7-Euphoria
Genes (10): ADH1B MAPT TREM2 ADH1C DBH TAS2R16 COMT SPART TYROBP GABRA2

Column: 12035_2026_6258_MOESM1_ESM.xlsx-Table_S7-Irritability
Genes (171): STUB1 ALPL IFNAR2 NDUFS1 SPAST SLC16A2 HLA-DQB1 PCK1 TPK1 NAXD CLCN1 SLC25A1 FMR1 TCN2 RBL2 HBB SNIP1 MAOA MED23 QDPR NRCAM FBP2 SLC6A8 STXBP2 SLC2A1 COX16 PAH FADD RHAG EIF2AK3 PQBP1 ATRX MRPS12 SLC25A19 YIF1B TOE1 POLR1A PSEN1 NALCN DDC TMEM237 TH SAR1B FIG4 OSTM1 IBA57 EARS2 PI4KA VDR SQSTM1 NDUFAF4 PRF1 CPS1 SHQ1 NPTX1 PTH HRAS GCSH CLN8 UBA5 HTT ARG1 ATP7A ASNS CAV3 CARS1 CLCN5 SLC6A3 SHANK3 AQP2 MRPS34 GCH1 NSDHL FDFT1 ASS1 CHRNA4 TRMU SLC1A2 MOCS2 SNX10 GLDC FBP1 LPL FOXP1 PNPT1 ABHD16A DHCR7 ABCB1 WIPI2 VPS50 AVPR2 ASL SDHB NACC1 EIF2B2 PPT1 RNASEH2C SLC25A20 EXOC8 ST3GAL5 PI4K2A WDR73 IFIH1 SMPD1 HPD SLC1A4 ITPA TREX1 D2HGDH GRN DNAJC5 DAGLA SEPSECS PTS DNM1 COG4 NHLRC2 GRIA4 JPH3 HLCS PRNP CYP27B1 FAH CNP ST3GAL3 GABBR2 LYRM7 DNAJA3 DNMT1 THAP11 AMACR ACTL6A ASAH1 SUOX BCKDHB PAX7 SLC19A3 DEGS1 NDP NDUFAF5 FOXRED1 FHL5 MECP2 PSEN2 AARS1 SLC46A1 SUCLA2 SLC25A46 OTC ATP5F1A FOXG1 PSAT1 HMGCL GCDH SLA NDUFA2 BCKDHA ABCC8 LDB3 OCRL LSM11 TSEN54 MAPT NFU1 SAMHD1 VPS53 CYP2A6 ACOX1 GALC GPC3 FHL1

Column: 12035_2026_6258_MOESM1_ESM.xlsx-Table_S7-Memory_loss
Genes (40): TREM2 PLAU DNMT1 PRNP MGP HLA-DQB1 APP TYROBP EIF2B2 CHMP2B MPO PRORP MAPT CTNS C9orf72 MYORG CREB1 PRKCG FMR1 NOTCH2NLC GRN NOS3 VAMP1 CLN6 FGF14 MARCHF6 ABCA7 MTSS2 DNAJC5 CNTN2 CLN3 PSEN1 C19orf12 CSF1R APOE TWNK RNF216 SNCA SH2D1A CP

Column: 12035_2026_6258_MOESM1_ESM.xlsx-Table_S7-Psychosis
Genes (156): SHANK3 NOX1 CHD8 NAA60 TYROBP RBM12 AMN ITM2B SLC25A13 GLRA2 NAGS CLN6 DISC1 APOL4 TWNK PITRM1 MMACHC ZMYND11 GRM2 XPR1 TOP3B EHMT1 USP8 RPS6KA3 MYO7A NDP BDNF AFF2 NR3C1 FCGR2A FGF14 PPOX FLNA WFS1 KCNN2 DNAJC12 MTHFR KCNT1 SLC6A19 ALDH5A1 MYORG CSF2RA DNASE1 CFH TIA1 PRDX1 PRORP SLC6A8 DAOA SCN2A GLDC PAK3 EGLN1 ABCD1 MED12 CACNA1A RING1 PAH SNAP25 FBP2 IMPA1 RTN4R PRDM8 LY86 CLN3 MCM3AP PREP DNAJC6 HTT SLC7A7 PINK1 SLC12A6 FIG4 PRODH SYN2 VPS13A MAOA DBH PRODH2 PDGFB NOTCH3 NPC1 SPART CTLA4 FCGR2B MECP2 THUMPD1 PLAU MPO EPM2A AARS1 DCAF17 WARS2 ATG7 COMT H4C3 DEPDC5 TTC19 CHI3L1 HTR2A ZFYVE26 PTPN22 RHAG SGCE PRNP APOL2 UPF3B DRD3 APP PSEN1 PARK7 PIDD1 FAAH HMBS ASS1 TBC1D7 ATP7A GNAS PVALB TREX1 FTL HEXA HARS1 DGCR8 TBX1 ACADS CSTB APOE MMADHC TBP MAPT SLC20A2 TRRAP NPC2 ATP2A2 BRD4 HEXB C9orf72 RFX3 ATP13A2 SPG21 NOS3 DNMT1 GAD1 PDE11A KDM6B PRKAR1A NOS1 SLC1A1 GSS SRCAP PCDH19 SOBP SETD1A NRG1 IDUA

Column: 12035_2026_6258_MOESM1_ESM.xlsx-Table_S7-Restlessness
Genes (38): CUL4B BCKDK COL4A2 COL1A1 ATP1A2 CHMP2B MAOB CLCN3 JPH2 SATB2 SOX6 AGTR2 MICU1 HSD17B10 PRNP SLC25A13 UQCRQ ZBTB20 TSEN54 TRPM6 CARS1 RALA RNF13 ADSL PTRHD1 OPA3 MTNR1A KDM5C PAK3 GRN MAOA MECP2 SUOX GLDC HGSNAT CLN8 SGSH COL4A1

Column: 12035_2026_6258_MOESM1_ESM.xlsx-Table_S7-Seizures
Genes (170): KCND2 CFHR1 KCNQ2 NEK1 AHSG DPYS HLCS SLC25A13 POLG HCN2 DPYD TRAF3 ICAM1 VDR EIF2B4 PRRT2 CRH ADAM22 ROGDI EPO ABCC12 TBC1D24 ARG1 GBA1 SLC25A46 AKT2 ALPL CSTB ATP1A1 PCDH19 FAM111A WDR81 SAMD12 ALDH5A1 PNPO MPI NEU1 NTRK1 PROP1 GPHN CAP1 CR1 NHS CHD3 EZR SLC46A1 GABRG2 TMEM151A DEPDC5 HSD17B4 TSFM GAMT STAR KCNMA1 GYPB SLC7A10 CASK KRIT1 G6PD PPT1 ALDH7A1 CLDN16 ATP1A2 PUF60 HAX1 CFHR3 TBCE PGK1 FKTN RHAG FANCA CISH NOTCH2NLC ADSL CHRNA4 HRAS SLC5A11 TIRAP FCGR2B KRAS CACNA1A GYPA PDYN ABCC11 SYN1 SLC12A3 MYO5A NDUFS4 SUCLG1 SCN1A CCBE1 ASL PPOX KCNB1 EFHC1 NOS2 NEDD4L GLUL CPT2 SCN2A RAB3GAP2 TNF PRODH FASTKD2 KCNQ3 ATN1 CACNA1C NIPBL ASS1 CLN6 MLYCD ZNF41 ZNHIT3 PAFAH1B1 MOCS1 GRN SLC25A20 TRAK1 GRINA MECP2 SCN8A GM2A SOX2 UBE3A HEXA CACNB4 GYPC GLUD1 SPG7 CELF4 GK IVD CPA6 NAGA SLC4A1 ACKR1 ARSA CFH CHRNA2 DSTYK CD36 FCGR2A CLCN5 RAB27A MBP HPD FXYD2 NNT HBB NRAS DHCR24 ARFGEF1 GYS2 PEX6 HADH GRIA2 ADGRG1 ADGRV1 TPP1 GNA11 AASS NDUFS3 TRPM6 PCMT1 PRODH2 SLC17A5 CTH OCRL PDHA1 GCH1

Column: 12035_2026_6258_MOESM1_ESM.xlsx-Table_S7-Sleep_disorders
Genes (54): ADRB3 KCNQ5 PJA1 UCP3 HUWE1 SLITRK1 EHMT1 HCRTR2 EEF1A2 GRIN1 BHLHE41 TFAP2B NACC1 NR0B2 TTI2 DHX30 ENPP1 ANK3 NAA15 HCRT PAX7 ZMYM3 MICU1 SDC3 HRAS SEPSECS CARTPT GHRL CLOCK WDR45 KCNJ11 PTCHD1 AP3B2 ASH1L SLC1A4 PROK2 RTTN IGLON5 PRNP CRY1 POMC MFSD8 RIC1 PAFAH1B1 PPARG CHRNA4 RFC1 SLA HDC VPS53 AGRP PTS PROKR2 DNAJC12

Column: 12035_2026_6258_MOESM1_ESM.xlsx-Table_S7-Stereotyped_movement
Genes (57): MINPP1 CDC42BPB FBXO11 EHMT1 TTI2 GOLGA2 POLD3 NTRK2 CCNK WDR4 TMEM67 FAAH2 GALNT2 COG6 GRIN1 MYT1L MED12L CERT1 MACF1 VAMP2 CHAMP1 NACC1 GRIN2B TRAPPC9 ACOX1 NOVA2 FOXG1 MEF2C NEUROG1 TCF4 TCF20 RAC1 GRIA2 CDKL5 ADSL HNRNPR CUX2 PRMT9 HTT EMC10 MECP2 DPF2 TBR1 KPTN ATP9A SYVN1 ZSWIM6 TMEM222 NTNG2 RHOBTB2 SYT1 GABBR2 PGAP1 DEAF1 SCAMP5 SPN GABBR1

Column: 12035_2026_6258_MOESM1_ESM.xlsx-Table_S7-Wandering
Genes (10): PMM2 SLC30A9 NMNAT1 SLIT2 GP1BB CHRNA2 SLIT1 PAX6 IDH3A PIGN

Column: 12035_2026_6258_MOESM1_ESM.xlsx-Table_S8-Unnamed_6
Genes (181): HFE NAP1L2 GPR158 SPTLC3 MAGEL2 ELAPOR1 NECTIN4 GNG13 FOXO3 AAK1 TERT RAB3C ZNF208 CD44 CLEC4D BEX5 MKS1 SLC39A5 ALKBH6 KLHL6 ADARB1 ADAM23 ACOT7 CD9 TMPRSS6 TBL3 HAPSTR1 ERC2 CCDC40 MPHOSPH8 GAP43 RFXAP NAPA MAP7D2 SIX5 LRRTM2 WDR90 TMEM176B GPR21 KIF3A CLSTN2 CPED1 FAIM2 AFF2 ASNS ART5 EPM2AIP1 GABBR1 INPP5F SLC6A2 BTBD10 MMP11 FOCAD EPB41L1 CNPY2 TYSND1 ONECUT3 GLS2 FABP3 HOXA7 WDR4 NEURL3 FBRSL1 PCLO PHEX OTX1 NEFL SLC32A1 TSPAN13 NRXN3 PIGV FAM216A ZFP1 CPT1C SCG5 AMPH MOGAT2 SNAP91 SEC22A PTH2 PKIB LOC728743 MID2 RUNDC3B SLC25A46 SH3GL2 SREBF1 H6PD RHCG BTK NAP1L3 QRICH2 CEP41 EPB41 CPM CNTNAP2 ANKRD39 ATF2 TERF2 ZNF770 SYT13 ARID5B POLR3H CISD1 TANGO2 NDUFB7 RIMKLA RAE1 OVOL1 FUOM SNCB FAM20C ZNF843 LCN10 RDX KIF4A EGLN1 TMPRSS2 ZNF621 DACH1 DNAJC6 FCRLA ELOVL4 CELF4 SYT4 AVPR1B RAD1 STMN2 HERPUD1 PCCA LMO1 CADPS SCN2B ING5 TAF4B CHGA NCS1 CPEB3 FREM3 TRIQK RET C1orf159 CHDH SLC7A1 DCTN1 TAPT1 CDC42 LHX6 GSKIP RIOK3 GIPC3 ELMOD2 CALY SEZ6L2 ENTPD4 INA DSTYK PRSS50 ACOXL GLRX2 RTF1 ANKIB1 CAMTA1 NUP93 KHSRP ATP6V1G2 KRT222 OTOP2 DLGAP1 DNAAF8 EEF1A2 PEG3 DPYSL4 HUWE1 CECR2 SMIM43 GSDMB KCNK10 POU5F1B MCF2 ATP2B3

Column: 12035_2026_6258_MOESM1_ESM.xlsx-Table_S8-Unnamed_15
Genes (457): GALNT15 ZNF223 MKKS TNFRSF1B CEBPB ALOX5 CHML PRKD3 ECE1 ARHGAP6 S100A10 CD99 IL13RA1 AGBL5 EXTL2 TNFRSF1A ACSL5 TMEM14A MAP2K6 CD84 GPCPD1 TRIM14 IGFBP5 ABCA1 RALGDS CCDC28B MT1E CEBPA ADORA1 GYPC RRAS STOM CD53 COMMD7 TNFRSF10A MYO1F SLC3A2 LAIR1 THOC5 GOT2 FAM107A ERLEC1 LILRB1 LAPTM5 YBX3 COTL1 C1orf162 IL10RA CSF2RA HGS SORBS1 CD4 RIT1 GULP1 KCNE4 ID3 DOCK4 DZANK1 TMEM38A RNASET2 HLA-G SPIDR CLEC2B PHYHD1 CUL4A MYD88 KDM3A PTPRC SLC7A7 NKAPL OTX2 LCP2 ANGPT2 S100A11 GEMIN7 MPZL2 IFI16 SMAD9 TREM2 CLEC7A MCOLN1 CFI SAMD5 ITPR3 ADAM28 SQOR PIK3AP1 FYB1 ANGPTL4 CHI3L1 FERRY3 TMEM255A DGKI FGL2 ANKRD16 ZC4H2 SASH3 PTN ELF4 SH3TC1 EEFSEC EPHA3 FXYD5 C3AR1 SLC25A30 MAOB BCL6 PPP1R18 LAT2 CD109 LRRC32 RHBDF2 ARHGDIB DOP1A CD86 CD300A MYO1B GALNT14 IRAK3 HAVCR2 RPS6KL1 ZNF681 EMP3 ICAM1 KYNU FAS PIK3R5 STAT3 EHBP1L1 MS4A7 IFITM1 TLR7 CLIC1 RAB29 ITGB2 SMAD5 CEBPD TAOK2 PRRX1 ZNF385D CCDC167 TLR4 IKZF1 CCR1 PTAFR FKBP5 HSPB8 LST1 NFKB2 HLA-DPA1 FCER1G PPFIBP1 C17orf100 NOTCH2 RAD54B CLU CAPG SAMD11 GBP1 C1QA SH3BP2 ST3GAL3 ANO6 IL4R RAB23 TEP1 TCIRG1 RDH13 RNASE6 TIMP1 PTK7 GON4L CEP126 SIGLEC8 CD44 CRHR2 LY96 NGB ITGAM TXNRD2 GNG12 CSN1S1 EDN1 NUPR1 HLA-DMB PTGS1 ST6GAL1 TRIM38 GAB3 COMMD9 RIN3 MT1X TMEM176A TRABD2A FARS2 SAMHD1 CASP6 LYZ VCAN SMOX ARL4C TYROBP GFAP AEBP1 RAD1 ARHGEF6 XRCC1 GPNMB CYBA SLC8B1 RPUSD1 GPC4 TAGAP PPP1R13L MED13L LY86 FNDC5 HSDL2 ASAP3 CDK16 PTPN6 TLR5 OSMR BMP2K AADAT GARIN5A DSE MAN1A2 CD320 GPR34 RUNX3 RWDD1 KRT31 LILRA2 MTUS2 AQP4 FAM124B FCGR2A MGST1 HK2 ADGRG1 PARP9 PLP2 IRF8 TNC RHOC HDAC9 PILRA FLI1 CPTP ACSM5 LRIG1 SERPINA1 TRPC3 MEGF8 MS4A14 TLR2 DCLK1 PCDHAC2 SMPX YIPF5 DEF6 PSMB8 PARVG PECAM1 SCIN DOCK2 IL17RA SCFD2 GLIS3 ITPRIPL2 NFYC FMNL3 BAD KCNN3 PFKFB3 ZFP36L1 TGFBR3 C1QC LPAR5 SLCO2B1 TGIF1 KCNH5 PTTG1IP H2AC25 IL6R TAX1BP1 ATP2B2 SLC9D1 ALOX5AP RHOQ GYG2 ARHGAP45 PRRT3 PXN ZNF765 DPYSL3 MT2A MSN FCGBP ITPR2 SLCO4A1 NCF2 MAGI1 PSME3IP1 ADIRF GDPD5 DTNA ARHGAP30 IGDCC4 SLC14A1 LCP1 OSBPL11 HSD17B1 SLC7A2 U2AF1 GPR63 SLC2A5 FGD2 RNASE4 SLC1A5 LHFPL2 APBB1IP SERPINA5 PLIN1 VWF ADORA3 LDAH ATP2A3 HLA-DQB1 SOAT1 IGSF3 EIF4G3 TMEM176B ITPKB DPYS FBXO9 NCKAP1L FCGR2C HCLS1 HS3ST3B1 SYTL4 APLNR BGN PLEK SLC44A3 TMEM223 CTSS S100A4 HLA-DOA CSF3R MT1M HLA-DRB1 CRH HLA-DPB1 MT1G IFT43 RFX4 MSR1 MAP3K5 HLA-DRA OSBP2 CXCR4 NTPCR PHKG1 TMEM121 AIF1 ITGB4 S1PR3 CXCL16 AZIN2 S100A6 MT1F MS4A6A PAX6 IGSF6 HLA-E ANKRD26 CD74 PYCARD BLMH DOCK7 LPP TGM2 CD14 C3 ITGAX SLC11A1 IFITM2 CASP1 TGFB1 HMOX1 PALD1 C1S SRC VSIG4 TMEM108 PNOC GPSM3 MAML2 GNG13 IFITM3 CMTM7 PTEN TGFB2 TMEM119 PPM1K NREP HLA-C PALLD TRIM22 YAP1 COMTD1 RAB27A EMP1 FGR SIGLEC10 TAB2 PIEZO1 TRMT61B PLAAT4 MAP3K20 DENND3 SYT15 UNG TMEM141 COL4A2 DDIT4L CD37 BHLHE41 C1QB ZNF160 LZTFL1 TBXAS1 C1R HLA-DMA INPP5D BIVM CHI3L2 ASIC1 KLHL6 SLC44A5 ABI3 DTX3L COL4A3 LOXL2 OTOS CYBB MT1HL1 MT1H ADH1B STS SYK CRTAC1 BTG1 CFLAR HLA-B

Column: 12035_2026_6258_MOESM1_ESM.xlsx-Table_S8-Unnamed_24
Genes (922): IL15 MAMDC2 CRABP2 RFX4 VSIR SWAP70 ADRB3 TNRC18 MAGEH1 ANTXR2 CDKL3 BNIP1 HIF1AN ARRDC4 SP110 ITGB8 POGLUT3 KDM3A AUH CTSS SMC5 CD84 CALHM2 TMEM33 PSMG4 TMEM176A PLCE1 CTNND2 EIF2B3 ABCA3 NUPR1 IL6R TEX264 AP4B1 STK10 RTF1 FKBP15 ACTR1A DHPS PDIA3 LILRA5 TFEC DSE PLSCR1 PHC1 RIN3 GYPC ITPRIPL2 NDUFA11 ARV1 ARIH1 EOLA1 ANKFN1 RAB23 PRRX1 CD53 NECTIN1 SAMD11 MYG1 NDUFS3 RSPO4 PRSS16 TMEM50A AQP4 OAT SDHAF1 HLCS SLC43A3 LILRB1 GBP2 HACD4 TLR3 VIM NDUFA3 ACSS3 FAM181A MBTPS2 ARFIP2 MMP11 OXNAD1 PAM16 AFG3L2 MR1 CLTA ATP5F1B TRIM3 TPD52 MRPS25 ATXN7L3B MYCN BLTP3A TFB2M C1orf87 CCNH TUBG2 PPP2R2D EMP1 ART5 PTP4A1 ECE1 KCNE4 MSR1 TBC1D2B ALKBH6 CLVS1 PPP1R18 ITPRID2 EGF NTN1 METTL26 RAB27A CEBPA BARX2 RIMKLB G3BP1 GYG2 STAT6 ADD3 ITGAL SOAT1 EPB41 DDX49 PTPN21 ICMT NBDY ABLIM1 TMEM255A CIAO1 CXCL5 IL13RA1 RAB1A ITGB4 HM13 DCTPP1 CANT1 MT1F HLA-DOA PFKFB3 SMURF1 YIF1B HLA-E MT1E CLEC7A CARS1 ANKDD1A LGALS3 ITPR2 ARHGAP9 ATG16L1 RUVBL2 SUMO1 MAGI1 LSM14A ZXDC CAPN2 VWF C1S CISD2 ARHGEF6 LPP BCL2 PRKD3 TRAPPC5 MRPS26 NDUFA9 RBM18 DNASE2 SIRT5 SEC31A NOC2L MT2A EBP YDJC BRAP MSN SLC7A2 EBI3 HLA-G CHI3L2 PDHA1 FGD6 EPOR PFDN1 RNF126 GFM2 ERLEC1 RASGEF1C MAVS ZNF770 C1R TUBG1 GARIN5B ETF1 TBXAS1 MKKS S100A6 GIMAP4 PLA2G7 FLI1 TSPAN1 STON2 ACSL5 EPS15 PCDHB4 DOCK7 GBA2 STAT3 CDK16 YIPF2 NSFL1C SH3TC1 TCEAL4 ANKRD39 TMPRSS6 SFXN4 IL6ST CMTM3 DNAJC18 MKRN2 APLNR COX5A IL4R ATP2B2 SSB PPP1R11 TIMM8B FBXL18 RHOF FAM181B FGD2 TXNDC15 TAB2 NBN FAM174A MT1H DNAJC24 MANEAL CCNE1 BMP2K ASIC1 PALD1 OSBP2 IFI16 MOGAT2 NDUFA6 GALNT14 LILRA2 VWA8 ZNF843 C1RL RUNX3 SAMD4A HR HNMT COMMD7 TRAPPC1 ERAL1 ABCF3 CNN3 MALT1 C1orf162 RASSF8 SEPTIN11 TOR1A WWTR1 STIMATE LMO1 B3GNT5 POP4 MRPS22 TBK1 PRDX2 RBM6 PNISR GMFG C17orf100 HPF1 RESF1 EIF4G3 MRPL27 SUPT7L CSGALNACT1 RXRA LGALS8 HMOX2 SERP1 SLC25A11 FOXN3 CYCS RIOK3 GPC4 MPP2 ANG IL17RA HLA-DPA1 PLEKHF2 SCAMP1 MRPL47 DSC2 TLR5 SASH3 HMBOX1 SYK CYTIP DEPDC5 ALOX15B DGKG STOML2 GPRC5B LAMB3 MKLN1 TMEM176B GFPT2 TELO2 CD74 CSF3R FXYD5 CDK2AP1 GABRG1 INPP5D AP4S1 ZNF133 CALD1 EMP3 SLC25A46 SURF2 PSMD3 NOTCH2 SLC39A3 A2ML1 GRAMD1C TGIF1 NAV2 ATP6V0B COX11 ARHGAP30 MS4A7 ARMC10 TRIM67 RMND5B CCT2 SLC17A9 MUC4 NTPCR DPY30 ELP6 AGAP9 INPPL1 RHOC GPR65 GALNT15 PPIA RGMA PPP2R2A SMOX CXCR6 ATP5F1E GOLIM4 PTS COQ3 GIMAP1 SCYL1 TTBK1 LCP2 PARP9 PTTG1IP KRT79 TGFB1 AGBL5 F11R MAOB INTS11 SMIM10L1 PPP6C EHD2 PTAFR LAIR1 BUD31 NT5C3A MOB1A PALLD CSF2RB BGN NINJ1 CNTN1 HPSE GNRH1 BCL6 MYDGF GPSM3 USP13 SSH2 AMIGO2 FGR HAGH MT1G MAN1A2 LY96 FEZ1 MED13L ATP6V1G1 TMEM216 CAPG GRAMD2B S100A4 RUFY3 IRAK1 PGR RBMS2 CCDC51 LRIG1 ABCE1 COX14 EHD3 LRRC8A SLC27A4 COX4I1 ZMYM4 SLC25A44 RDH11 RNF19A PPP2R5B CRBN NDUFB3 ZNF107 GAN LMNTD1 LYSMD1 TNFSF13B GALNT12 AKR1C3 WDR49 GNG12 TAX1BP1 FYB1 ATP5PB ACSM5 CSNK2A1 COX6B1 DOCK6 GABBR1 WFS1 SMAD4 HINT1 NDUFB2 MRPS33 NKAPD1 MPV17 COX7C COTL1 NADK2 FAS ID3 NTHL1 TRIM5 GNA12 NCKAP1L ATP6V0E2 ANKIB1 ZNF160 CLPTM1L ATP5MC3 SPCS3 MYL12B BYSL YIPF5 PCNP NDUFS7 LRRTM2 NALF2 TANGO2 RS1 IFNAR2 PMP22 ATAD5 CIDEC GGT7 TNFRSF11B PIF1 MRPL32 MGAT3 APBB1IP DHDDS RNASET2 SQOR SOX2 ONECUT3 HSPB8 TIMP1 TBPL1 MRPL12 PYCARD LHX6 PTH2 SLFN11 EGFR QRICH2 MYADM ATP5MG MAP3K5 CFI ITSN1 RAP1GAP ITPR3 ANO6 ID4 MS4A6A KCTD17 SCAND1 OTOS SMDT1 FBXO9 MINDY3 TBCE CD99 LRP2BP IFNLR1 PLIN1 ECM2 EDF1 TMED10 MRPS15 MRAS SCFD2 TACO1 OAZ3 LTBP1 ZHX3 SERPINA5 CYC1 MILR1 AGFG2 HLA-B NEBL SLC25A28 NAT16 KREMEN1 VWA3B HLA-DRB1 TLR4 SLC1A3 ITPKB SYNCRIP MXRA5 SYNPO2 FBXO2 SPARC OTX2 HEXA LRRC32 AHNAK KLHL6 ADCY2 DST IRF5 PSMA4 CD163 ZNF223 SMAD9 PSMB5 CSF2RA IER3IP1 GLRX3 DHX30 SORL1 COPG1 SLC15A3 TECTA SRSF8 SERPINI2 STK32A CASP1 GALNT16 SYTL4 VPS13C DIPK1B VCAN IAH1 AIFM1 SH3BGRL2 RALGDS TMEM161B KCTD15 ACLY PIEZO1 PIGV RAB29 DPYSL3 SAMD9L PCED1B TOP3A SERPINA1 IL17D CCT7 CSTA ASB13 MRPS35 ST6GALNAC4 APOC1 SNX20 RNASE4 S100A10 DTNA TIMM10B RANBP17 DUOX1 CCDC8 PDZD11 GASK1B NFATC4 AGPAT1 HLA-C SKI NCF4 CMTM7 SNRPA1 RNF213 TSLIG3A WDR90 MED8 ABCA9 RBM17 DOCK4 FZR1 KLHL7 RWDD1 CLIP1 EOLA2 NHS ZNF345 IMMP1L ABCA1 MRO ITFG1 ATP5F1D MIS18BP1 DESI1 SLC25A30 SNRPD2 TBL1X ARMC12 SLC35G1 FAM162A SP140L ACACA MNAT1 KCTD12 IFITM2 KCNN3 AHCYL1 PHKG1 IGF1R HLA-DMB TARP BLMH CES2 IL18 ARHGEF40 CSE1L DCLK1 RHBDF2 ALPG AXL PSMB4 TRPS1 ENTPD2 DDB2 SLCO2B1 BNC2 CDADC1 NHSL1 UNG RHOBTB3 ENDOG CXCL16 CRHR1 ATP5F1C CYBRD1 F7 FRAS1 RAB31 PRELP MAF VBP1 PDGFC SYMPK CRTAP ZNF516 HEATR5B IKBKB DEF6 AGPAT5 NMNAT1 VRK3 PAPLN FAM107A SMAD5 METTL1 CNPY2 PPM1K HERC5 APAF1 MASP1 FCGR2C IFITM3 STOM GJA1 SUCLG1 RNASE6 DPYSL4 REL ARHGAP45 NDUFB7 CHDH CDC14A HLA-F APOOL CCR1 AP5M1 PANK1 ATP5PF TIMM17B ISOC2 CIAPIN1 CEBPD MAP3K3 ZNF222 TGFBR3 TRIM14 ANGPT1 RBM45 ANKRD16 NFIB PTGES2 PRKRA ZNF621 APBB1 MGST1 ZNF600 FGFRL1 HRAS ADIRF N4BP2L2 HIPK1 DRG1 STK39 TINCR BEX3 HSD17B1 PRDX6 TPGS2 ABCC9 CYTH2 RXRB COA1 FAM20C NDUFB5 PPFIA1 EIF3I SFXN3 COMMD1 FBRSL1 SCFD1 DCTN5 SMIM14 GMPR2 KHNYN PAPSS2 ZFP36L1 QSOX2 ADH1B ERMAP NCF2 PHYHD1 NDUFB11 MAP1LC3A ERG28 DSTYK CLIC2 COX6C TACSTD2 EIF4EBP2 PILRA CD109 S1PR3 IGSF6 CHPT1 NDUFB1 CEBPB MCRS1 POLRMT CUX2 TRUB2 LETM1 OTX1 FAM149B1 NDUFA1 SDHA IMP4 EPHB2 IL17RB TYSND1 ALS2CL COX7B TRPC4AP OSBPL11 RABAC1 LCP1 EIF5B IGFBP5 SIM2 POLR2B SYNC RAE1 RFXAP BZW2 ELF4 SMAD1 SSPN PITPNC1 ROGDI TRIAP1 UNC93B1 PHEX CMC2 IL16 BTG1 SMCHD1 LTN1 MIMS1 TJP2 PAX6 TXNL1 CDC42EP4 EIF3K SORBS1 SLC20A1 COL8A1 OSGIN2 ADRB2 MS4A14 RIPK2 PLSCR4 TEP1 COL27A1 SRPRB PHF21B SDHB TMEM208 UBB CLU FLAD1 ELOC SLC12A7 PPP1R13L VDAC3 PSMD14 LPAR4 CASP6 PPP2CA GBP1 TNFRSF1B RBM5 CYLD OCIAD1 MTHFD2L MRE11 PNPLA7 UBR4 TRIM22 ZNF292 GPR137B BBOX1 TMEM106A SLC25A3 TXNL4A DMAC1 NAA20 MESD LSM4 MRPS7 ST3GAL5 GCAT NANOS3 NDUFV2 AEBP1 PIK3CG EGLN1 COX5B SNTB2 RAB11A HOXA7 EVI5L FRMD6 UBR3 RIPOR3 SLC11A1 DTX3L ITGAX OVOL1 PIK3AP1 CD101 ATG16L2 PSMB7 TMEM141 MED31 ARHGAP42 UTP11 LMBR1 UQCRC2 MRPL28 MED19 FBXO22 ZEB1 CD44 HIF3A IFITM1 LYZ PLEC NDUFA2 TUSC1 TRIM38
